Source: Rummagene, which extracts columns of genes from supplementary tables. Genes are given as human symbols even where the study used another organism, and not in the table's order.

Genes (644): AAK1, ABCB9, ABCC8, ABCF1, ABR, ACAD10, ACADVL, ACP1, ACP2, ACSF3, ACSL1, ACSS2, ACTG1, ACTN1, ADCK5, AGO2, AIFM1, AKAP10, AKAP11, AKAP8, AKAP8L, AKR1A1, AKT2, ALDH2, ALG5, ANAPC1, ANAPC4, ANKFY1, ANKRD28, ANPEP, ANXA4, AP1B1, AP1G1, AP3B2, AP3S2, APEH, APOE, APRT, ARF4, ARFGAP2, ARFIP1, ARFRP1, ARHGAP1, ARHGEF2, ARL6IP1, ARPC1A, ARPC1B, ARPC2, ARPIN-AP3S2, ASAH1, ASL, ATAD1, ATG16L1, ATP2B4, ATP5F1A, ATP5MF, ATP6AP1, ATP6V0A1, ATP6V1B2, ATXN2, ATXN2L, BABAM2, BAG1, BBS7, BCAM, BCAP29, BCAP31, BCKDHA, BET1L, BMP1, BOLA1, BRAF, BRCC3, BRD2, BRD3, C12orf43, C2CD2L, C8orf82, CAD, CALR, CAMK1, CAPZB, CARMIL1, CARS1, CASK, CASR, CAT, CBX1, CBX5, CCAR1, CCDC12, CCDC62, CCDC92, CCT3, CCT4, CD151, CDK5RAP3, CDKN1B, CDKN2C, CELF1, CERT1, CFL1, CHMP5, CHURC1-FNTB, CISD2, CKAP5, CKMT1B, CLCN7, CLIC1, CLIC4, CLPTM1, CLYBL, CMIP, CMTR1, CNOT12, CNOT9, CNPY4, COASY, COBLL1, COG1, COG4, COG5, COMMD5, COPB1, COPG1, COPS2, COPZ2, CORO1A, CPQ, CSK, CSNK2B, CTBP1, CTSB, CUL3, CUTA, CUX1, CWF19L1, CYFIP1, CYRIB, DAP3, DBN1, DBNL, DCAF7, DCTN2, DCXR, DDA1, DDAH2, DDX21, DDX39B, DDX50, DES, DHFR2, DIDO1, DIP2B, DKC1, DNAJA1, DNAJC11, DOCK7, DPP8, DPYSL5, DRG2, ECE1, ECHDC2, EDEM2, EFTUD2, EIF2B4, EIF2B5, EIF2S2, EIF3CL, EIF3G, EIF4A1, EIF4A2, ELAPOR1, ELOC, ELOVL5, ELP1, EMD, EMG1, EMILIN1, EML2, ENO2, ENSA, EPB41, ERLIN1, ERP29, EXOSC8, F8A1, FAF1, FAM3A, FARSA, FBN1, FBXL2, FDX2, FEN1, FITM2, FKBP1B, FKBP5, FLNA, FLOT1, FN3K, FOXK1, FUNDC2, FUOM, FXR2, FYCO1, G6PC2, GAK, GALNS, GARS1, GART, GATAD2A, GCDH, GCH1, GCK, GCSH, GDAP1L1, GDI1, GDPD1, GIPC2, GMPPB, GNA14, GNAQ, GNAS, GNB2, GNL1, GNL3, GOPC, GP2, GPR180, GPX1, GPX2, GRSF1, GSN, GSS, GTF2I, GTPBP3, H1-1, H1-2, H1-4, H1-5, H2AX, H2AZ2, HABP4, HACD3, HAX1, HBS1L, HCFC1, HDGFL2, HECTD3, HIBCH, HIP1R, HK1, HLA-E, HMBS, HMGA1, HMOX2, HNRNPA1, HNRNPA2B1, HNRNPUL1, HOOK2, HSPA2, HSPA4, HTRA2, IAH1, IAPP, ICAM1, IDE, IDH2, IDH3G, INS, INSR, INTS14, IPO7, IQGAP2, IRF2BP1, IRF2BPL, IST1, ITCH, ITGA1, ITGB1, ITPR3, KEAP1, KHK, KIFBP, KPNB1, L2HGDH, LAGE3, LAMB2, LAMTOR2, LARP4, LARP4B, LBR, LIMA1, LMAN2, LMAN2L, LMF2, LMNA, LPCAT3, LPL, LPP, LRRC47, LSM2, LUC7L, LYPLAL1, LYSMD2, LZTFL1, M6PR, MACF1, MACROH2A1, MAD1L1, MADD, MAN1B1, MAN2C1, MANBA, MAP1A, MAP3K15, MAP4, MAPRE3, MAPT, MBNL1, MCF2L, MDH2, MECP2, MEF2D, MFAP1, MINDY1, MLX, MLXIPL, MOGS, MPDU1, MPP1, MPST, MROH1, MRPS18B, MRPS30, MRPS31, MTAP, MTCH2, MTHFD2, MTMR9, MYH9, MYO15B, NAA10, NAGLU, NAP1L4, NAPRT, NARS2, NASP, NDUFA13, NDUFA5, NDUFAF6, NDUFB6, NDUFS2, NDUFS3, NDUFS4, NELFB, NELFE, NEMF, NEU1, NF1, NFATC2, NFKB1, NIPSNAP1, NPEPL1, NPEPPS, NPLOC4, NQO1, NRBF2, NRBP1, NSF, NT5C2, NUCB2, NUCKS1, NUDCD3, NUDT3, NUDT5, NUFIP2, NUP133, NUP160, OCIAD1, OGA, OPA3, OTUD4, OVCA2, OXNAD1, P4HB, PA2G4, PABPC4, PBRM1, PCBD2, PCIF1, PCSK1, PCSK1N, PCSK6, PDAP1, PDCD4, PDE12, PDE3B, PDHA1, PDHX, PDIA2, PDIA3, PDX1, PDXDC1, PEBP1, PELO, PFAS, PGAM1, PHB2, PHYKPL, PI4KB, PITPNC1, PITPNM2, PJA1, PLA2G15, PLCB1, PLCG1, PNP, PNPO, POLD2, POLR2A, POR, PPFIBP1, PPIP5K2, PPM1G, PPP1R11, PPP1R14B, PPP2R2A, PPP2R5E, PPP4R3A, PRDX1, PRDX2, PRDX5, PREB, PRKAR1A, PRKAR2A, PRRC2A, PRRC2C, PRSS53, PRUNE1, PSMA1, PSMA3, PSMB4, PSMB8, PSMC3, PSMD13, PSMD6, PTPA, PTPN2, PTPN23, PTPN9, PWP1, PYCR3, QARS1, RAB10, RAB1A, RAB1B, RAB24, RAB39B, RAB5B, RABEP2, RABGAP1, RAP1A, RAPGEF4, RARS1, RAVER1, RBM6, RCN2, RIC8A, RIMBP2, RMDN1, RPL12, RPL13, RPL18, RPL7A, RPL8, RPLP2, RPN1, RPS13, RPS17, RPS18, RPS21, RPS26, RRAGA, RSRC2, RUFY3, RUSF1, RUVBL1, SAE1, SAMM50, SARS2, SART3, SBDS, SCGN, SCP2, SCRN3, SCYL1, SDK2, SEC11C, SEC16A, SEC23B, SEC23IP, SEC24C, SEH1L, SELENOI, SEPTIN2, SEPTIN4, SF3A1, SF3A3, SF3B2, SGSM1, SGSM2, SH3GL1, SHMT2, SIK3, SIN3A, SKIC2, SKIC8, SLC25A3, SLC2A2, SLC39A7, SLC4A1AP, SLC7A14, SLC7A2, SLMAP, SMARCC2, SMARCD2, SMIM1, SMUG1, SND1, SNX17, SNX4, SON, SORBS2, SPCS1, SPG7, SPHKAP, SPRYD4, SPTBN1, SRRT, SRSF3, SRSF4, SSR1, ST6GAL1, STARD10, STAT3, STAT5B, STRBP, STRN4, STX4, SUGP1, SUOX, SUPV3L1, SURF1, SURF4, SV2A, SWAP70, SYN2, SYNE1, SYT5, TAOK1, TAP2, TAPBP, TBC1D23, TBCD, TBL1X, TBL2, TH, TIMM10B, TKT, TMA7, TMED4, TMEM11, TMEM214, TMLHE, TMPO, TNPO1, TNPO2, TOM1, TOP1, TOR3A, TP53BP1, TRAF3, TRAP1, TRAPPC11, TRAPPC5, TSLIG3B, TSPAN8, TTC39A, TTN, TUBA1A, TUBA1C, TUBB, TUBB4B, TXN, TXNRD1, U2AF2, UBE2G1, UBE2R2, UBE2Z, UBE3C, UBE4A, UFD1, UFSP1, UNC119B, UPRT, UQCC2, UQCR10, UQCRC1, USE1, USP19, USP4, VAC14, VAMP2, VAMP7, VARS1, VBP1, VCF1, VCL, VKORC1, VPS13A, VPS13C, VPS33B, VPS35L, VPS37B, VPS45, VPS52, VSNL1, VTI1A, WARS1, WFS1, XPO7, YIF1A, YKT6, YRDC, YTHDF2, YWHAB, YWHAH, ZC3H18, ZGPAT, ZNF638, ZNRD2, ZPR1, ZZEF1
Column: elife-88189-supp1.xlsx-Sheet1-Unnamed_3
Caption: (see Methods), suggesting they may have understudied roles in islet function (Figure 7A, B; **Supplementary file 1**)  Proteins correlated with Ca2+ parameters that have glycemic-related single-nucleotide polymorphisms (SNPs).This includes protein IDs, gene names, gene IDs, and human orthologues for each of the proteins that correlate to one of the following metrics and have a glycemic-related SNP (see Table 2): basal Ca2+, 8G SD, 8G/QLA SD, 8G/QLA/GIP SD, 8G AD, 8G PD, and 8G 1st freq

Genes (477): AAK1, ABCB9, ABCF1, ABR, ACAD10, ACADVL, ACP1, ACP2, ACSF3, ACSL1, ACSS2, ACTN1, ADCK5, AKAP10, AKAP11, AKAP8, AKAP8L, AKR1A1, ALG5, ANAPC1, ANAPC4, ANKFY1, ANKRD28, ANPEP, AP1B1, AP1G1, AP3B2, AP3S2, APEH, APRT, ARFGAP2, ARHGAP1, ARL6IP1, ARPC1A, ARPC1B, ARPIN-AP3S2, ASAH1, ATAD1, ATP2B4, ATP5F1A, ATP5MF, ATP6V0A1, ATP6V1B2, ATXN2, ATXN2L, BABAM2, BAG1, BCAM, BCAP29, BCAP31, BCKDHA, BET1L, BOLA1, BRCC3, C12orf43, C8orf82, CAD, CAMK1, CAPZB, CARMIL1, CARS1, CBX1, CBX5, CCAR1, CCDC12, CCDC62, CCDC92, CCT3, CD151, CDK5RAP3, CERT1, CHMP5, CKAP5, CKMT1B, CLCN7, CLIC1, CLPTM1, CLYBL, CMIP, CMTR1, CNOT12, CNOT9, CNPY4, COASY, COBLL1, COG1, COG4, COG5, COPB1, COPG1, COPZ2, CORO1A, CSK, CTBP1, CTSB, CUL3, CUTA, CUX1, CWF19L1, CYFIP1, CYRIB, DBN1, DBNL, DCAF7, DCTN2, DCXR, DDA1, DDX21, DDX39B, DDX50, DES, DHFR2, DIDO1, DIP2B, DKC1, DNAJA1, DNAJC11, DOCK7, DPP8, DPYSL5, DRG2, ECHDC2, EFTUD2, EIF2B4, EIF2B5, EIF2S2, EIF3CL, EIF3G, EIF4A1, EIF4A2, ELOC, ELOVL5, ELP1, EMD, EMG1, EMILIN1, EML2, EPB41, ERLIN1, EXOSC8, F8A1, FAF1, FARSA, FBXL2, FDX2, FEN1, FKBP5, FLNA, FLOT1, FOXK1, FUNDC2, FUOM, FXR2, FYCO1, GAK, GALNS, GARS1, GART, GATAD2A, GCDH, GCH1, GCSH, GDAP1L1, GDI1, GDPD1, GIPC2, GMPPB, GNA14, GNL1, GNL3, GPR180, GPX2, GRSF1, GSS, GTF2I, GTPBP3, H1-1, H1-2, H1-4, H1-5, H2AX, H2AZ2, HABP4, HACD3, HAX1, HBS1L, HDGFL2, HECTD3, HIBCH, HIP1R, HLA-E, HMBS, HMOX2, HNRNPA1, HNRNPA2B1, HNRNPUL1, HOOK2, HSPA4, HTRA2, IAH1, ICAM1, INTS14, IPO7, IRF2BP1, IRF2BPL, IST1, ITCH, ITGA1, KHK, KIFBP, L2HGDH, LAGE3, LAMB2, LAMTOR2, LARP4, LARP4B, LBR, LIMA1, LMAN2, LMAN2L, LMF2, LMNA, LPCAT3, LPP, LRRC47, LSM2, LUC7L, LYPLAL1, LYSMD2, LZTFL1, M6PR, MACF1, MAD1L1, MAN1B1, MAN2C1, MANBA, MAP1A, MAP3K15, MAP4, MAPRE3, MBNL1, MCF2L, MECP2, MFAP1, MINDY1, MOGS, MPDU1, MPP1, MPST, MROH1, MRPS18B, MRPS30, MRPS31, MTAP, MTCH2, MTHFD2, MTMR9, MYO15B, NAA10, NAGLU, NAP1L4, NAPRT, NARS2, NASP, NDUFA13, NDUFAF6, NDUFB6, NDUFS2, NDUFS4, NEMF, NEU1, NF1, NIPSNAP1, NPEPL1, NPEPPS, NPLOC4, NRBF2, NRBP1, NT5C2, NUCKS1, NUDCD3, NUDT3, NUDT5, NUFIP2, NUP133, NUP160, OCIAD1, OPA3, OTUD4, OVCA2, OXNAD1, PABPC4, PDAP1, PDE12, PDHX, PDXDC1, PEBP1, PFAS, PHYKPL, PI4KB, PITPNM2, PJA1, PLA2G15, PNP, PNPO, POLD2, POLR2A, POR, PPFIBP1, PPIP5K2, PPM1G, PPP1R11, PPP1R14B, PPP2R2A, PPP2R5E, PPP4R3A, PRDX5, PRKAR2A, PRRC2A, PRRC2C, PRUNE1, PSMA1, PSMA3, PSMB4, PSMC3, PSMD13, PSMD6, PTPN23, PWP1, PYCR3, QARS1, RAB10, RAB24, RAB39B, RABEP2, RABGAP1, RAP1A, RARS1, RAVER1, RBM6, RCN2, RIC8A, RMDN1, RPL13, RPL18, RPL7A, RPL8, RPN1, RPS13, RPS17, RPS18, RPS21, RRAGA, RSRC2, RUFY3, RUSF1, RUVBL1, SAE1, SAMM50, SARS2, SART3, SBDS, SCP2, SCRN3, SCYL1, SDK2, SEC11C, SEC16A, SEC24C, SEH1L, SELENOI, SEPTIN2, SEPTIN4, SF3A1, SF3A3, SF3B2, SGSM1, SGSM2, SH3GL1, SHMT2, SIK3, SKIC2, SKIC8, SLC4A1AP, SLC7A14, SLMAP, SMARCC2, SMARCD2, SMIM1, SMUG1, SNX17, SNX4, SON, SORBS2, SPCS1, SPG7, SPRYD4, SPTBN1, SRRT, SRSF3, SRSF4, ST6GAL1, STRBP, STRN4, SUGP1, SUOX, SUPV3L1, SURF1, SWAP70, SYNE1, TAOK1, TAPBP, TBC1D23, TBCD, TBL1X, TBL2, TIMM10B, TKT, TMA7, TMED4, TMEM11, TMEM214, TMLHE, TMPO, TNPO1, TNPO2, TOM1, TOP1, TOR3A, TP53BP1, TRAPPC11, TRAPPC5, TSLIG3B, TTC39A, TTN, TUBA1A, TUBA1C, TUBB, TUBB4B, TXN, U2AF2, UBE2G1, UBE2R2, UBE2Z, UBE3C, UBE4A, UFD1, UFSP1, UNC119B, UPRT, UQCR10, UQCRC1, USP19, USP4, VAC14, VARS1, VBP1, VCF1, VCL, VKORC1, VPS13A, VPS33B, VPS35L, VPS45, VTI1A, WARS1, XPO7, YIF1A, YRDC, YWHAB, YWHAH, ZC3H18, ZGPAT, ZNF638, ZNRD2, ZPR1, ZZEF1
Column: elife-88189-supp2.xlsx-Sheet2-Unnamed_1
Caption: may have understudied roles in islet function (Figure 7A, B; Supplementary file 1 and **Supplementary file 2**)  Proteins understudied in islet biology.This table of proteins indicates the subset of proteins meeting our selection criteria (Supplementary file 1) that did not have any results in Pubmed, Google Scholar, or Google for any alias and the term ‘insulin secretion’, suggesting that they may be understudied in islet biology. The gene symbols for the mouse gene and human orthologue are indicated. The ‘Mouse?’ column indicates whether a knockout mouse with metabolic phenotypes exists (identified from sources in the subsequent ‘Source’ column). The ‘Drug?’ column similarly indicates whether any source (indicated in the following ‘Source’ column) shows existing compound(s) targeting the protein. Finally, the ‘Secreted?’ column indicates whether any source (indicated in the subsequent ‘Source’ column) shows an isoform of the protein to be secreted

Paper: PMC10547476
